Paper: PMC13591841
Gene lists read by software from the paper's tables and supplementary files (Rummagene). Names were converted to human gene symbols, whatever the organism studied; row order is not kept.

Column: 13148_2026_2230_MOESM3_ESM.xlsx-Endogenous_Clock-Unnamed_3
Genes (20): ABAT, ADRB1, AMBRA1, BARHL2, EXT1, FBN2, H3C6, HLA-DMB, NR2E1, PCDHB1, PLAAT4, POU4F2, PPA1, RPS2, SCAND3, SLC15A3, ST6GAL1, UBA7, VAX2, ZAR1

Column: 13148_2026_2230_MOESM3_ESM.xlsx-Exogenous_Clock_Original-Unnamed_3
Genes (19): ADGRA1, ADHFE1, ARF1, CCDC102B, EEF1G, EPHA8, FAM174B, GFI1, ISL1, KIF26B, MUC5AC, NADSYN1, PDE3B, PRICKLE2, RGS12, SLC27A1, SP100, WNT11, YTHDF2

Column: 13148_2026_2230_MOESM3_ESM.xlsx-Exogenous_Clock_Retrained-Unnamed_3
Genes (31): ANGPTL8, ARF1, ASB2, ASPSCR1, BMERB1, CCDC102B, CREBBP, CYBA, DLG2, ELMOD3, EPHX3, FAM174B, GATD3, KCNB1, KIF4B, LYZL2, MAVS, NADSYN1, PARVG, PIK3R1, PLEKHG4B, PNKD, PRRX1, RGR, SLC45A4, SP100, SPHK2, TECTA, THNSL2, UNKL, WNT11

Column: 13148_2026_2230_MOESM3_ESM.xlsx-Exogenous_Age_Acceleration_GEAS-Unnamed_7
Genes (148): A2ML1, ABCC2, ABCC9, ABLIM3, ACE, ADAMTS2, AFAP1L1, AKT3, ALDH1L2, ANGPTL2, APBA2, ARHGAP17, ARHGAP29, ARNT2, ASTN1, ATP8B2, BACE2, BCL6B, C11orf87, C14orf93, CALU, CARD6, CCDC74A, CD52, CD8A, CDC42EP3, CDH4, CDH5, CDH6, CDYL2, CFAP251, COA4, COA6, COL14A1, COL1A1, COMMD6, COMP, CORIN, CPXM1, CRACD, CTHRC1, DCHS1, DCLK1, DIO2, DIPK1A, EDN3, ELN, EML1, EPAS1, FAM124A, FAM149A, FAT1, FMO3, GDA, GJA4, GPR4, GRB10, GSDME, HAND2, HAS1, HLA-F, IL17RE, IL7R, INPP4B, IRAK3, ITGA5, JCAD, LETMD1, LRRC15, LRRC2, LRRC32, MAP4K4, MN1, MPI, MTCL1, MTHFD1L, MYO1B, MYO3B, NFATC1, NOTCH1, OLFML2B, OSBPL10, PAM, PDE7B, PDGFRB, PFKFB2, PGF, PHYHIP, PIP5KL1, PKNOX2, PNMA2, POU6F2, PP2D1, PPFIA2, PRKD3, PTPRM, PXDN, RIT1, RPL17, RPL17-C18orf32, RPL31, RPL34, RPL5, RPS12, RPS25, RPS27A, RPS29, RPS6, RYR2, S1PR1, SATB2, SCML4, SDHAF4, SERPINE2, SESN2, SESTD1, SFRP2, SGCA, SH3PXD2B, SH3RF3, SHCBP1, SHE, SLC20A1, SPARC, STC2, SUSD5, SYNPO, TGFB3, THY1, TICRR, TLL1, TRAK2, TRAT1, TRMT61B, TSLIG3C, TTYH3, TUBB4A, TUSC3, VASN, VGLL2, WFIKKN2, ZAP70, ZBTB47, ZEB1, ZMAT3, ZNF280B, ZNF683, ZSCAN18
